Paper: PMC12577002
Source: Rummagene, which extracts columns of genes from supplementary tables. Genes are given as human symbols even where the study used another organism, and not in the table's order.

Column: 40360_2025_Article_1016.nxml-Table_1-Gene
Genes (5): PRELP, TNFAIP2, TGFBI, TACR3, SREBF1

Column: 40360_2025_1016_MOESM1_ESM.xlsx-Supplementary_Table_1-Supplementary_Table_1_531_Imidacloprid_-related_genes_from_the_Comparative_Toxicogenomics_Database_CTD
Genes (455): METTL14, LURAP1L, STARD9, SMPX, CDKN1A, MTARC1, PCK2, MAPK8, ESR1, ARPC1A, GNPDA2, WFDC9, LILRB3, EMILIN1, CYP3A4, USP2, CASP9, ANXA11, OGG1, CFB, SLC22A8, CDH2, SARDH, CAP1, GIN1, IGFBP1, NDUFAF2, VTN, PIP4P1, MLH1, ADCY6, CHRNA7, RBPMS, NR5A1, HSD17B10, PGK1, CIDEA, ACOT2, NR1I3, PSMC5, SERPINA1, BMP4, GATA6, CHEK2, PMVK, BANP, CCND1, GSDMA, TKT, MOCS2, CEBPD, PDLIM1, NR1D1, PER3, MPO, PARPBP, SCNN1A, CDH1, PROSER2, ASB7, TMBIM6, SOD3, CCDC125, FICD, HSPBP1, SIK2, GPX1, BAX, TEAD2, NES, KLF10, RAMAC, UBB, AIG1, PCNA, RBM14, VGF, CYTIP, TH, GATA4, WEE1, CBS, NEUROG2, BCL2, ATOSA, RESF1, ERF, HSPB7, ANKS3, DPP4, CNDP2, MIF, CACNA1H, SOD1, PRDM15, FAM135A, RGCC, KHDC4, DNAJB1, CUX2, IL6, GRAMD1A, MORC3, NEUROG3, CTNNAL1, EPB41L3, DDX5, OPLAH, CLDN12, CLCF1, LYZ, LPIN3, AKAP8, LNX2, PLK2, CAPS2, NUCKS1, MAPK1, LITAF, NR1I2, GPX4, ADAM15, FAM204A, FAM177A1, IL10, PAX6, RFX7, BCO1, EPM2AIP1, TDP2, WDR11, JUNB, LOXL3, APC, SOCS3, YOD1, CLDN1, DCLRE1C, ZFP36L2, SLC20A1, KLK1, KLHL10, DUSP1, AKAP8L, TRAF3IP2, HSPA5, CAT, PNMT, NDUFB11, ANGPTL4, RXYLT1, CAMKK2, TSPO, CEP85, RARS1, TNF, PDZD2, XIRP1, LIPE, DUSP6, REV1, LEP, EGR1, IL1B, DDX20, CLU, GADD45G, PLEKHG5, DLL1, TXK, TNFAIP2, HARS1, PAX7, SMAD1, VCL, ZFC3H1, SLC37A2, GPRASP3, RHOBTB3, PLPP4, MRPS18B, HSPB8, DZIP1L, SLC2A3, MFAP5, PRL, RNASE10, NAE1, ENPP3, KDR, ATP6V0D1, PNPLA2, GRIA1, THRB, REL, ZMYM3, MYPN, TIMP3, ACHE, TGFB1, SNRNP200, ADAMTSL3, FAM53A, AIF1, PPARD, SLMAP, OCLN, TK1, ABCC1, MRGBP, FMN1, C1QC, PABIR1, NR0B2, SRSF5, SUSD2, GSTK1, GALNT7, PPARGC1A, ACOX1, SALL4, DNAJB9, ZMYM6, FKBP4, ESR2, RORC, TFAP2A, BAG3, CHRNA1, APLF, HEBP1, SPAG1, TRIM34, TRAFD1, CERK, SREBF2, CELF6, SLC12A6, ITPRIPL1, HJV, HSD11B2, IRF2BP2, SLC22A1, CYP2E1, ALG2, HSD3B2, F2RL2, ACY1, AR, MT2A, PSMC4, ZRANB2, CTNNB1, MAPKAPK2, RBFOX2, TUBB3, BCL2L1, TSC22D3, CYP19A1, GSR, HSD17B2, CHRM1, ALB, VEGFA, HAO1, MLXIPL, USP40, TJP1, CRB3, ELOVL6, CHRNA3, CCNL1, LPCAT1, MYBPC2, OASL, KRT5, RANGAP1, SRRM2, HSP90B1, LIF, DFFB, FAS, CHAT, BCHE, FABP6, ADRM1, ALAS2, TMEM268, PIAS3, FZD6, NTRK2, BHMT, SETD6, TJAP1, SFRP2, GATA5, PTGS2, CASP3, MAGEL2, LYNX1, SLC2A2, APOF, LPGAT1, CYP3A7, RELA, SLC22A2, MRPL44, PNRC1, MED12L, TCAP, TMT1B, GRINA, POR, SDR42E1, PRELID2, SLC2A4, ATP5MC1, LHX2, CAMK2G, HSPA8, IL4, CSPP1, TAT, CTH, VLDLR, GFAP, CDKN2A, CACNG1, SHH, KATNIP, CIRBP, SLC25A39, ITPRIP, LEO1, PGR, ASS1, DUSP5, CYP17A1, HSPB1, HMGCR, UNC45A, PER1, UBA3, DLG2, CTNND1, GDF15, INPP5F, SMAD5, TSHB, HAPSTR2, AGT, NKX2-5, PRPF39, CFL1, UCKL1, ORAI3, PNKD, TADA2B, TOR3A, MRNIP, TNNI2, TBX5, DMRT3, PDK4, CHRNB4, HS3ST3B1, LYPD1, SNX4, PSMC2, LTA4H, FKBP5, CSRNP1, ALDH9A1, NFE2, KLF2, SIGIRR, PDP1, SLC26A6, GIT2, FRMD4B, RABEP1, DBP, BDNF, LGALSL, TGDS, PUS10, NR1D2, SMAD7, ESD, GLI1, UBC, CHRM2, AMPD1, CHRNB2, PCK1, N4BP2L2, IER3, FABP4, LHB, CRY1, CHRNA4, NFKB1, SOHLH1, RGS16, WNT3A, KEAP1, SRD5A2, HES1, NFIL3, PPARA, MLYCD, SESN2, GPT, DPYSL3, HTR2C, SIRT1, HSD17B3, IQCB1, TECR, AFP, SH3BP2, CHCHD10, TGFBI, ARF4, MYO10, PTPA, MARF1, GLB1, CCDC81, MAPK3, RARB, SREBF1, BCL9, HSPA1B, FSHB, TACR3, CPT2, PRELP, SLK, CD36, CYP11A1, STAR, UNC45B, ACOT4, AHR, GATD3, ACACB, GJA1, MB, HMOX1, BTG2, RBM3, NFE2L2, SYMPK, RND3
